Paper: PMC10216774
Source: Rummagene, which extracts columns of genes from supplementary tables. Genes are given as human symbols even where the study used another organism, and not in the table's order.

Column: biomedicines-11-01470.nxml--Gene_ID
Caption: instructions. PowerUp™ SYBR™ Green Master Mix (Thermo Fisher) was used in all qPCR reactions (**Table 1**)  Primers for RT-qPCRCDH1CDH2SOX9DSPTWISTSNAILCD44CD24HUPO
Genes (8): CD24 CD44 CDH1 CDH2 DSP SNAI1 SOX9 TWIST1
